Paper: PMC8900350
Source: Rummagene, which extracts columns of genes from supplementary tables. Genes are given as human symbols even where the study used another organism, and not in the table's order.

Column: 12929_2022_800_MOESM1_ESM.docx-1-Gene
Caption: factors by incubation with membranes of the RayBiotech C-Series Human Growth Factor Antibody Array C**1**  Additional file 1: Figure S1. Effect of C3A in DHT-induced IL-6 and TGF-β1 release. Figure S2. Effect of C3A on p38-mediated signaling pathway to reverse DPC senescence. Figure S3. Expression of membrane ARs and the effect of AR siRNA on membrane AR expressions in DPCs. Figure S4. Effect of silencing AR in VDAC1 expression. Table S1. Array map of human growth factor antibody array C1. Table S2. Sequences of primers used for real-time PCR and siRNA
Genes (13): DKK1 OXER1 VDAC1 ACTB MICU1 MCUR1 GPRC6A MCUB AR IL6 TRPM8 MCU TGFB1
